Gene lists read by software from the paper's tables and supplementary files (Rummagene). Names were converted to human gene symbols, whatever the organism studied; row order is not kept.

Genes (719): PLAAT2 SRBD1 ZDHHC13 CENPN IL4 AFTPH TRAPPC2L SLC35A1 TRAF3 IQSEC1 BRF1 CARD8 NSUN4 GNB5 CCNYL1 TMEM14C TIFA GPATCH2L RALB SKAP1 WDR46 TEX261 CEP170 PRPF6 TRAF3IP2 JADE2 SPATA24 TMEM120B ATP5F1D PUF60 ABHD16B BRAT1 ATP6V0E2 BCR CPT1C MPHOSPH9 CSNK2A1 SMYD4 SMC1B TTLL12 ERICH1 CYB5R3 HPS1 TIMM23B SH3TC1 TSPO ARHGAP31 SYK COL11A2 ZNF257 BATF CACNA1E ABHD12 LSS BTN3A2 RRP7A CAB39 SLC10A2 IRF3 MMP14 HIVEP1 MTFR1 GFPT1 TLR1 ACOX3 SMCO4 ST7L TLR10 NAA40 CDH13 HSPB7 FASTKD2 MED31 C17orf107 NDUFV3 CTSH TTLL11 SNN KLHL7 GFUS TNFRSF13C PIEZO1 TRIM65 NFATC3 WDR81 GDI2 FIG4 MFSD6 CCT6B RAB36 CENPM RTN4 GMNN SCARB1 SMU1 CC2D2B ZNF318 ST3GAL4 ROR2 HSPA14 L3MBTL3 RSPH1 CLNK ANKRD44 PPP1R15A PPIE RFTN1 PPP2R3C ITGAE UBR5 FAM114A1 RPL9 GSDME PGM1 DMAP1 SNED1 SCIMP CAMLG WWOX RPL27A PAQR8 TATDN2 PDSS1 MAK SPMIP3 SLC2A11 SLC18B1 SPATA20 DIP2A ZNF638 DRAM2 EXOSC1 CNN2 MTHFD1 MCUR1 BIK CLPTM1L PLEKHM1 DIP2B ANKRD12 UNC45A MMP11 STOX1 ITPA TBC1D7 RMI2 NEIL3 SPAG7 PRORP FANCA GLUL ARFGAP3 PGBD1 ZBTB10 GSDMD NDUFAF7 PHYH CENPU MBTPS1 RBM47 DUSP12 SEC11C GMEB2 GRIN2D ID3 TYW1 TMEM53 GALM KALRN VAC14 FIBP RBM17 BLK AP3S2 PANK2 IVD NUP88 SLC38A10 MCM8 NR1H3 TDG PACSIN2 PDCD6 GSAP SAT2 CENPK USP36 KDM4C GNA12 RNASET2 RPL23 CHURC1-FNTB GINS2 TRAPPC4 TNFAIP8 NUDT3 ZNF500 SPATC1L GATD3 BLOC1S5 BLTP3A C1orf162 TAPBPL FOXN2 SLC37A1 CCDC126 AP1AR ASPDH CMTR2 ZFP91 ACBD6 SRP19 WNK1 JOSD1 NAB1 PNRC2 WBP2NL BRD3 DOCK10 NLRC3 PASK CTSB YBEY MAST4 KLRK1 ARL16 BAG5 RNGTT CLIC6 CORO2A TFB1M RPS21 DCPS MEAK7 TRAM2 SV2C RAMP1 MYO15B DENND2D FAM167A FBXL22 RAPGEFL1 ENTPD1 EFHD2 RHOH NLN SPATA33 BAK1 SNX1 TWSG1 COA6 LAIR2 AP3D1 MRPL54 AKR7A2 NPLOC4 SEC11A SHPK CCDC127 TMEM80 MRPS7 ZC3H12D CTU2 B3GALNT2 MTIF2 SLC27A4 TIAM2 INPP5B INPP5K MCOLN2 TESK2 SERPINB10 AGMAT ZNF165 CEP72 PSMG4 SLC2A9 TRIP4 EIF2AK4 MTG2 POLR3F ZNF391 ASCC1 ANO9 SNX29 MAFF CCT8 REEP5 BTN2A1 RFFL TSHZ1 ADAP1 IL4I1 DEXI CDK10 SPTLC2 RPS18 LATS1 PPIA INKA2 CTSO PLEC ZFP36L2 LY6E PARP14 GSE1 CUTA C1QBP HSD17B8 INTS4 RXRB RPLP2 THADA SNX22 MRPL36 CILK1 B4GALT1 DSG2 UBE2M SLFN5 TMED8 KANSL1 ERAP2 LIPI HLCS RNF167 WDR18 MATR3 CDC42 BPTF TBC1D20 CASP9 SLC25A32 D2HGDH LSP1 SNRNP27 SRP14 SRXN1 SGTA MNT HSPB1 EIF2AK1 NABP1 SMCO3 CD151 QPCT IL40 SLC23A1 IRAK2 NEK6 ARMC1 AP2S1 VDAC1 NAGA YRDC PARVB VAV2 GINM1 IFNGR2 FHL3 RHOF CNPY3 ZCCHC2 ABT1 RPS16 XTBD1 SPATA1 NME4 WDR5B TRPV3 PAG1 C14orf93 ZNF710 MYL12B DDR2 DUSP28 TARBP1 WDR4 ZNF584 ADAMTS6 GSTM4 PYGB ZFYVE21 DNAAF10 VPS53 ATL2 POMT2 PDHB TOMM20 PTGIR CHRNE COL24A1 PFDN6 GSDMB LRRC59 TULP2 LRCH1 TXNRD1 SOX7 GAA ULK4 SYNGR4 PGAP6 NQO2 MAPDA SNW1 BRD9 B3GALT4 PDCD1LG2 CSTB KLK4 SYDE2 LYPLA2 NMRK1 SP140L SMG9 CCNA2 SP140 A4GALT CYCS NCOA1 TXNDC11 PMS2 XRCC3 SPATA32 CCDC134 RIBC2 PRKCE BTN3A1 PSMB5 ZNF215 CCDC74A MCOLN3 EXOC3 UBASH3A PLG MSI2 TLR6 OAS1 ENPP7 ZP3 SAR1B TRMT44 MTMR9 SERPINB1 RPA1 ZSCAN23 ETHE1 SIL1 SIGIRR MAGOHB SAMM50 PSMA4 NUP54 LIAT1 UNG MPC1 MRPL17 H4C11 ZNHIT6 EAF2 STPG1 CCND3 TEF MTA3 CHI3L2 TIMCC LRRC14B POLDIP3 EIF4A3 IFT70A TTC3 TMEM242 USP48 TRIM38 LRWD1 C6orf62 LACTB NCK2 PARP15 JKAMP UQCC2 TGFBR1 ZNF155 CSTA KLHL36 SPG7 CLEC12A PKHD1L1 DTD1 MED16 COX7A2L ANKDD1A RAP1A SLC1A4 DNAL4 EFEMP2 ARL17A CREB3L4 ANXA2R GDPGP1 BMP8A CHURC1 TMED4 HERC1 GSTZ1 TSEN2 GPR135 MIEN1 CNR1 OVOL1 APTX ALDH16A1 ELP5 KLF10 HMGN4 APOBEC3D ACSF3 FDFT1 WRNIP1 ASNSD1 ARHGEF19 STK24 MR1 AMT VPS52 SIRAL2 KPNA1 PELI1 RPTOR IL10RB TMEM170B GLYR1 SLC25A19 TRABD FCRLA ZNF213 KIAA0513 MVD NDUFV2 MFHAS1 CHLSN SRP54 CYREN FAM221A LITAF MZT2A TMEM14B HNRNPUL2 PM20D2 KLHL25 FAM107B MTO1 DAP CFAP418 RNF213 SYCE3 LRRC37A SERHL2 IGLL5 DAPK1 LPIN2 SUPT4H1 DOT1L KPTN RALBP1 FLT3LG TBC1D22A PRDM4 TCTN3 NAGPA RNF4 TTC39B NPRL3 NEIL2 ABHD4 MRPL28 MCM3AP ZNF665 EPB41L4A DPYS SCNN1A ORMDL3 SORBS2 HIBCH SPIB TMTC4 LPCAT1 DCAF13 ADTRP PCNT PIP5K1C FIGNL1 FAM174B ARHGAP25 DTNB RAB31 CEPT1 SYNGR2 CHMP1A NCR2 DHRS4L2 PNO1 KCNA3 INO80D USP10 MOV10 DAXX PHLDB3 NSUN7 SOCS1 SERPINF1 NMRAL1 SDR39U1 APBB2 MCEE WDR91 CRTC3 CYBRD1 SERPINB9 NAGK ARL17B NISCH CAMK4 ARHGEF7 ERC1 GLT1D1 SMCHD1 ASCC2 FASTKD4 PPP1R7 DECR2 SAE1 DNAJA1 HPS5 CDC14A SLAMF7 PPP1R1B RAB23 PIGF PEX6 ARPIN-AP3S2 USP6NL N4BP2 GSPT1 SPSB2 TDRD9 ITGB4 ZNF497 HAUS4 RRP1 ZNF84 METTL13 COTL1 CALM3 ICOSLG KHDC1 GLDC RBM23 SLC7A7 APOLD1 NOL6 LIPA PRMT7 ATP6V1E2 CRIP1 CCDC91 ZBTB1 HMG20B OSGEP UVRAG STAT4 H2AC8 NDEL1 FSTL4 PIGN AANAT TBC1D4 TBCD SLC9A3 NET1 ZNF232 EPB41L2 TMEM140 SRR GRHPR DEAF1 GAL3ST2 SNX32 ZNF575 PLCG2 IFITM3 DNAI3 UNC119B SMDT1 BMP8B SLC39A10 NDUFA6 SESTD1 DNPH1 PIEZO2 AHRR DRC8 MED24 ATP5PB CBLN3 TNFAIP2 FOXRED1 NFX1 GOSR1 ZSWIM9 SCRN2 RET PPP3R1 SCAF8 NKAIN4 CEBPZ UQCR10 SYCP2L
Column: 41467_2018_5328_MOESM10_ESM.xlsx-Sheet1-Gene
Caption: x eQTL SNP combinations on eQTL target genes. Following multiple hypothesis correction, we identified 1**7**  Supplementary Data 7

Genes (616): IQCB1 FRMD4A RNASEH1 SLC12A8 PMEPA1 AVL9 MRPL42 BCAR3 RBFOX3 UBASH3A TBC1D4 MTA3 STK33 OXCT2 ZPBP2 ALG8 FBXL22 OXNAD1 RMDN2 CARD8 SLC18B1 ICA1 CLC RASSF2 TYW2 TIFA ZBED4 GSAP KLF13 USP48 LPAR1 HLA-DQA1 IQGAP1 SPART DDX20 UTP18 RASGRP1 DST ZNHIT6 GLDC CBY2 STIL MR1 CYTH3 GIT1 AMZ1 P2RX7 CASR CFAP97 ATP6V1E2 PMS2 GPR35 GNG2 CDH3 PEX26 NAPSA SSUH2 TTLL11 SPINT2 DNAJC15 TRIO TLR6 ENO4 MGAT5 UTP25 NARF SESTD1 CHST3 ATF7IP TMPRSS9 PPP1R3B DMXL2 MTERF4 CAMK4 MINDY4 RPF2 CNR2 CCS UBE2E3 PARVB SYNGR1 ADAMTSL3 DHTKD1 NDUFAF6 SPTLC2 UBOX5 TRAK1 ENTREP2 YPEL4 BCL2L14 DNM3 HSPA4 CARS2 KLK1 APBB2 MCOLN2 SYNE3 LY86 LMBR1 ZNF114 GCC2 RPS10-NUDT3 RABEP1 KIFAP3 B4GALT4 CAMK1D CCDC88C SLC1A1 INSIG2 TMED10 IRAK2 TWSG1 SAMSN1 APOBEC3H LARGE1 DENND4B A4GALT CHST11 APBB1IP WDR18 ZSCAN10 GNA12 KANK1 CREB3L2 ZNF568 ARID1B HKDC1 BIN1 UCK2 PCNT CPVL PRDM2 RWDD2B SMPD3 SV2C PTK7 CYBRD1 ADK TGM5 TMEM250 PYGB ESRP1 LRRK1 XAF1 NDUFA12 PTPRA LAMA2 PRKCE PARP15 ZHX2 FAM107B LHFPL2 KANSL1 CENPM GABPA ZNF808 RBM47 PACSIN2 RNF157 NCF2 BRF1 ZGPAT GPAT4 SDSL BICD2 PLEC OAS1 MFSD6 NDUFS5 TSPAN18 HLA-B DLG2 THEM6 AGMAT ADCY3 SCIMP PAX8 SLFN5 GLCCI1 ZFP64 GCNT2 PRM1 CEP43 GUCY1A1 ACSF3 ZC3H12D LLGL2 DTNB METTL21A WDR1 CNTNAP2 BTN3A2 MYH11 DSC2 NUP205 TTN PROSER2 MARK4 KIRREL3 B4GALT1 ITGAE INSR SYK CIITA TRAF3IP2 EFCAB7 GRAMD4 DOCK10 LAMC1 RHOH PIK3R6 MYCBPAP MRPL28 ZNF155 WDR91 EP400 ZDHHC7 HOXB2 ART3 DTD1 ZNF254 STX2 GRHPR ABCC4 CCDC126 BLK GRM8 OVOL1 PYROXD2 RGPD8 IQSEC1 MAP6 ODF1 GPR150 GPHN FBXO10 CLTCL1 TRIM31 PRAG1 EIF2AK1 SAMD3 TPD52 SNX29 CMC2 ZDHHC13 DCPS MAP3K2 BCAS4 SRPK2 TAF1C FKBP2 TFAP4 FMNL2 VAMP1 CCDC91 PNPLA5 ZNF83 JADE2 SRXN1 SNCG MYO1D UBAC2 RFTN1 NRCAM PASK ERI1 MTFR1 PCED1B RIBC2 FANCA FHL3 KAZN NCALD DAPK1 SGK1 USP3 TMEM87B VAT1L PDE11A SLC7A7 TRIM47 TNFRSF10B GTF2H4 VAV2 MSH6 GNG7 TMEM140 TAF1D ARHGEF19 PXK GCH1 BCAT1 RMI2 SLC1A4 ZNF341 KASH5 MED31 MOXD1 BMP8B PPP4R2 IL4I1 PPP1R13B AK3 ARL14EP ACOXL NEU4 TMEM50B TGM3 IDI1 TSPAN1 ADGRD1 ARHGAP27 COTL1 DEAF1 CLEC16A SNN RPS16 NOX3 GSK3B RAMP1 GSDMD DOCK8 KCNN3 ENTPD1 RNGTT POLR2E FAM53A ITGB1BP1 SMG1 MICAL2 PLA2G6 ANKRD12 SHQ1 FAM111A PLEKHA7 CTNNA2 ZMIZ2 MCM9 PTGIR GSDME MREG ZNF500 ARSB TUBA1A AGPAT3 KCNQ5 CMIP ZKSCAN8 DGKE RAPGEF5 SLC23A2 RERE RPTOR TMPRSS3 PIP5K1C CHLSN SPMIP3 RPA3 KCNA6 SERINC4 PLCG2 GLYAT SH3PXD2A HLA-DPB1 PTPN14 LITAF SPATA20 GALNT2 SERPINB10 SSH1 TTC39B CIBAR2 SLC2A9 TSHZ1 TNFAIP8 YBEY RAP1A PTP4A3 PDZD2 GFOD1 VRK1 FOCAD CC2D2B DNAJB6 EXOSC9 CHI3L2 NEMP2 NT5E RAB15 KIAA0930 CTU2 USP10 ADAMTS12 ERICH1 GALC NIPAL2 CAPN11 VAC14 FAM171A1 TUBB6 RAB31 STOX1 BIK JARID2 XYLT1 MTHFD1 SPTBN1 CLDN10 FAM174B PLXNC1 TRAM2 HLA-DRB1 PAG1 SP100 TBXAS1 AGA ADGRE2 AKAP13 PGAP3 AP3S2 CIAO2A MACROD2 STX18 TENM3 RBM33 SLC1A2 ADPGK OSTF1 PSMC3 BCL2L10 CASS4 LTBR ZNF391 ELMO1 FAM193A RNF166 TRIM14 HLA-DQB1 TMTC4 NCK2 CCDC146 SLC7A5 LPCAT1 SLC15A4 RAP1GAP2 ZNF696 TANGO6 ALOX5 ZFAT HLA-DPA1 UST DTX3L ASCC2 FAM221A NSG1 PFKFB3 RRP12 ADAMTS7 DENND1A ANKH MKRN2 CAPZB IHO1 RALB AGO3 PPFIBP2 FAM3C HLA-C DNAAF1 MADD INPP1 STPG1 RSU1 SH3TC1 RBM19 AHRR RNASET2 UMAD1 ZNF257 NAGK LRRK2 CFLAR CUX1 SERPINF1 WWOX BCL2L15 ANKRD33B BHLHE23 PM20D2 GAA CRPPA GNB5 TPGS1 INTS8 ARHGAP22 DUSP16 SGSM2 CTTNBP2NL NEDD9 INPP5B WDR25 TEC BIN2 KNTC1 LPIN2 CTSH RPS9 TXNDC11 CD244 NAA40 FDFT1 CREB5 KCNQ1 BTD LAMA5 NPLOC4 CTNNBIP1 LUZP1 KLC1 FCRLA ZC2HC1A TCP11L1 LRRC37A VPS13C GPRC5C TYW1 SAA1 GPATCH2L KIAA1217 PGS1 C21orf58 TRIM38 PLEK PIGL ANKRD44 RNH1 KALRN GSTM4 ORMDL3 CXCL9 ZDHHC14 SND1 RIC1 ZFAND2A SPCS2 MNT ELP3 PKHD1L1 SRSF7 KCTD1 LIAT1 ENPP7 TARBP1 DOK7 H6PD WDSUB1 CNDP2 SSC4D HAAO PNOC TIAM2 GCSH NT5DC2 SH3RF3 BMP8A GDI2 SPACA3 CLASP1 D2HGDH IKZF1 DUSP22 MLPH CDH1 ACCS DNMBP DPCD SLC37A1 AP1AR MEF2A BCAS1 TTC39C C2orf76 IL2RB HECW2 ARMH1 CARMIL1 DNAH11 ANKRD13D PLEKHO2 KCNN4 SLAMF8 ARHGAP26 MYO5A RET AMD1 NINJ2 GAL3ST2 TGFBR3 MEAK7 CACNA1E PIEZO1 PAX5 PIEZO2 CIZ1 GPR146 TMA16 BCL2 PREX1 PDIA6 YEATS4 SNX10 LDLRAP1 BICD1 MADCAM1 CRELD2 FAM167A
Column: 41467_2018_5328_MOESM4_ESM.xlsx-Supplementary_Table_1-Mapped_genea
Caption: Genotyping each cell line using the Illumina HumanOmni 2.5 M SNP array resulted in **1**  Supplementary Data 1

Genes (83): CLIC1 LSM2 VWA7 NOTCH4 EGFL8 VARS2 HLA-DQB2 PSMB8 HLA-DPA1 ATP6V1G2 AGER HLA-DQB1 HFE CSNK2B HLA-DPB1 HLA-DMB HLA-F GPANK1 HLA-DRB1 ZBTB22 HLA-DOB HLA-DRA MICA PSMB9 PPP1R11 HLA-DMA NFKBIL1 POU5F1 HLA-DQA2 CCHCR1 PSORS1C1 GTF2H4 ZBTB12 LY6G5C CFB LST1 HLA-DRB5 AGPAT1 PRRC2A HSPA1L C2 DDAH2 LTB BRD2 LY6G5B C6orf136 HLA-DQA1 IER3 C4B POLR1H ITPR3 BTNL2 HLA-C HLA-DOA RNF5 MICB DXO EHMT2 TCF19 HLA-E SKIC2 ABCF1 MUCL3 PBX2 DDX39B PRR3 SLC44A4 DDR1 HLA-B AIF1 TRIM31 GNL1 C6orf47 GPSM3 HLA-A C4A TAP2 APOM HSPA1B MRPS18B TAP1 TNXB NEU1
Column: 41467_2018_5328_MOESM9_ESM.xlsx-Sheet1-Gene
Caption: used a generalized linear model to measure the joint action of independent (r2 < 0.**6**)  Supplementary Data 6

Paper: PMC6060153
